Source: Rummagene, which extracts columns of genes from supplementary tables. Genes are given as human symbols even where the study used another organism, and not in the table's order.

Genes (7): CCL2 ICAM1 MMP9 ACTA2 GAPDH COL1A1 CXCL1
Column: cells-10-01326.nxml--Target
Caption: fold changes relative to controls using the ∆∆Ct method. Primer sequences are shown in **Table 1**  List of primers used for qPCR analysisGAPDHACTA2CXCL1CCL2ICAM-1COL1A1MMP9

Paper: PMC8230336
